Paper: PMC5657052
Source: Rummagene, which extracts columns of genes from supplementary tables. Genes are given as human symbols even where the study used another organism, and not in the table's order.

Column: 12864_2017_Article_4130.nxml--Target_genes
Caption: genes of the identified miRNAs associated with the pathological stages of colon cancer (Table **3**)  Summary of target genes associated with colon cancer according to OMIM databaseNRASPIK3CAFGFR3APCMCCPTPN12PTPRJCCND1MLH3AKT1TP53AXIN2DCCAURKAEP300
Genes (15): AKT1, APC, AURKA, AXIN2, CCND1, DCC, EP300, FGFR3, MCC, MLH3, NRAS, PIK3CA, PTPN12, PTPRJ, TP53
